Paper: PMC8679965
Source: Rummagene, which extracts columns of genes from supplementary tables. Genes are given as human symbols even where the study used another organism, and not in the table's order.

Column: 12864_2021_8221_MOESM2_ESM.xlsx-Sheet1-Unnamed_5
Caption: germline. This probe decomposed 54 rare non-silent variants into 37 somatic non-silent mutations in **2**  Additional file 2 Supplementary Table S2. Somatic mutations in MDS Patients
Genes (37): ZRSR2, SRP19, IDH2, FBXW7, SETBP1, RUNX1, TP53, PHF6, GATA2, SRSF2, KDM6A, ABL1, KIT, ETV6, IKZF1, CEBPA, ASXL1, EZH2, NPM1, KMT2A, CBL, CUX1, BCORL1, DNMT3A, STAG2, SF3B1, NRAS, ATRX, BCOR, RAD21, CDKN2A, WT1, MYD88, CBLC, CSF3R, NOTCH1, TET2

Column: 12864_2021_8221_MOESM4_ESM.xlsx-Sheet1-Unnamed_5
Caption: Additional file 4
Genes (15): WT1, GATA2, CEBPA, TP53, TET2, ETV6, RUNX1, STAG2, CSF3R, NRAS, KIT, ASXL1, KDM6A, BCOR, IKZF1

Column: 12864_2021_8221_MOESM3_ESM.xlsx-Sheet1-Unnamed_5
Caption: both the normal leukocytes and blast cells, we applied a bit stringent unanimous cut-off 0.**3**  Additional file 3
Genes (21): SETBP1, BCOR, SF3B1, ETV6, CEBPA, RUNX1, STAG2, NOTCH1, TP53, CBL, NPM1, SRSF2, DNMT3A, BCORL1, RAD21, ASXL1, CDKN2A, CSF3R, KMT2A, CUX1, EZH2
